Source: Rummagene, which extracts columns of genes from supplementary tables. Genes are given as human symbols even where the study used another organism, and not in the table's order.

Genes (5): EGF FGF1 HGF IGF1 NRG1
Column: main.nxml--Ligands; mmc2.xlsx-Table_1-Unnamed_1
Caption: EGFFGF1HGFIGF1insulinNRG1PBS∗

Genes (103): ACACA ACACB AKT1 AKT1S1 AKT2 AKT3 AR ARAF ASNS ATM BAD BAK1 BAX BCL2 BCL2A1 BCL2L1 BCL2L11 BECN1 BID BIRC2 BRCA2 CASP7 CAV1 CCNB1 CCND1 CCNE1 CCNE2 CDH1 CDH2 CDH3 CDK1 CDKN1A CDKN1B CDKN2A CHEK1 CHEK2 CTNNB1 EGFR EIF4E EIF4EBP1 EIF4G1 ERBB2 ERBB3 ESR1 ETS1 FN1 FOXM1 FOXO3 GATA3 GSK3A GSK3B HSPA1A IGF1R IRF1 JUN KDR LCK MAP2K1 MAPK1 MAPK14 MAPK3 MAPK8 MET MSH2 MTOR MYC NOTCH1 NRAS PARP1 PCNA PDPK1 PEA15 PGR PIK3R1 PRKCA PRKCB PRKCD PTEN PTPN11 RAF1 RB1 RELA RICTOR RPS6 RPS6KA1 RPS6KB1 SERPINE1 SHC1 SMAD1 SMAD3 SMAD4 SNAI2 SRC SRSF1 STAT3 STAT5A STMN1 TP53 TSC1 TSC2 XRCC1 YAP1 YBX1
Column: mmc4.xlsx-Table_3-Unnamed_2
Caption: these relations according to how many cancer datasets they can explain (Figure 5 and **Table S3**)  Table S3. Inferred relations and their distribution to the studies in TCGA RPPA datasetsThe relations are ordered by their detection recurrence in the studies. The studies are ordered by the number of result relations they produce

Paper: PMC8212145
